Gene lists read by software from the paper's tables and supplementary files (Rummagene). Names were converted to human gene symbols, whatever the organism studied; row order is not kept.

Genes (506): EML4, DYNC2I1, ALK, TRMT9B, PIK3C2G, DOCK3, ADAR, CCDC51, UBAP2, CGNL1, CNOT4, TRAPPC8, OR2C3, GRB7, KMT5B, SPTA1, ZNF598, ITGB2, BTBD8, SLC26A2, OR10J1, FBN1, ZNF469, VPS51, TNRC18, CROCC, SYNE1, HACD1, CDT1, NR1D2, MYH7B, IGFN1, TNFRSF8, MTO1, ALDH3B2, PPP1R3A, PTPRS, SETD4, DNAH1, RBM20, FN1, NOX4, OR5B12, OR8H2, HEMK2, MEAK7, ANKS1A, LRRC8C, HMCN2, CR1, IL31, MCC, AKAP8L, SLC9B1, ATG2A, AIP, ZDHHC12, OR2C1, LIPI, MROH6, LRTM3, CASP12, PLCH2, TCIM, CFHR4, SHOC1, BTLA, TBXAS1, DTL, INTS2, GRAMD1C, SACK1H, ITGAV, FAT2, NPL, SLC22A5, WHRN, SLC6A7, ZG16, PATJ, PIGP, OR5W2, PIGK, PIGN, BACH1, ATAD2B, DLK1, VBP1, TRIM50, BMAL1, ZAN, C18orf63, ANKRD63, DMKN, PGF, TAF7L, PROP1, C1orf116, SOWAHA, CTC1, LRCH1, TOR2A, APOB, BCORL1, CPXM2, MTF2, MLH3, HTRA1, ZNF488, ARAP2, NPDC1, HSD17B2, GPRIN1, LINGO2, MIA3, CELA2B, P2RX7, SEL1L2, COL4A1, HCLS1, MYLK, ZNF518B, KATNIP, GUCY2C, DSG3, GLTPD2, USF3, EEF2K, PNPLA7, ITIH2, KPNA1, HDLBP, ABCA13, RAI2, UNC13A, ADAMTS19, SLC12A1, ATM, MTNAP1, ING1, ADH6, WDR13, SYNDIG1, ATP8B1, MTG1, RGS22, TRIM42, CCSER2, TREH, IQCH, COL11A2, CLIP2, SEMA6A, LTBP1, OR8H3, CNPPD1, GNA15, VNN2, FAT1, ALKBH3, DBN1, FAM167A, TTLL5, MUC19, TUBGCP6, ZBTB40, XIRP1, DNTT, SLC25A52, CCDC178, EPS8L2, SLC41A3, R3HCC1L, LGALS16, IQGAP2, C5orf34, PTAR1, HOMER3, UGT2A1, TAB3, PYY, SDHAF1, PRSS57, GZMM, TBCC, PPFIBP1, ZNF106, DNPEP, NPW, PDZRN4, SON, METTL8, PIKFYVE, TMEM225, CRELD1, SLC5A3, MYOZ3, LAMA3, KRT10, DYNC2I2, TMEM120A, SVIL, SLC12A8, ZMAT1, RBM19, POLR3K, KIAA1614, HKDC1, POM121L2, SYDE2, AVPR2, RETNLB, GREB1L, CRB2, E4F1, PRAME, DRC1, POLR2E, ATG16L2, TTC38, ADAMTS10, BACE1, PSG7, PZP, TMEM117, KIF3C, SHPK, AP1B1, CIMIP2A, ANO9, DCP2, BCL2L15, DNAI7, TRPV3, AKAP9, ALPK2, HEYL, PARP3, KICS2, FAM120C, MAGIX, PDE6B, ATP7A, BIRC6, KDM4B, SAC3D1, AAK1, ABI3, DSC3, DOCK5, CLCN6, SLC5A9, MUTYH, ANGPTL5, C1orf174, ULK1, GRB2, ARHGEF10L, ASPM, MKNK1, SUMF2, UBA1, MARK3, WDR25, TECTA, INSM2, AHNAK, ADA, HSF5, ACAD11, TSSC4, ZNF404, FBLN1, CPZ, PHLDB2, EXD1, ITGA5, EXPH5, FOCAD, AMH, SCRIB, OR5D18, KLK4, AMER3, JMJD4, ZNF133, GLYR1, ANKRD34A, SAMD11, RNF213, HNF1A, CHRNA3, TACR2, EBLN1, ARHGAP26, EHBP1L1, DNAH9, PEX2, A2M, CACNA1C, SLCO2B1, WDR37, FAT4, HFM1, UBXN10, APOBEC3H, PEX16, CD180, CCDC136, PCNX3, GLB1L3, SYNRG, COL3A1, EIF4G1, GUCY2D, NMUR2, MOCOS, F5, RMDN2, PCDHGB3, NAALADL2, CACHD1, VPS41, SMC1B, BANK1, SCUBE2, ZBP1, FAM81B, LYAR, TTC39C, LY96, SLC6A5, CATSPERT, PRG4, RELN, PDE1C, CD163L1, AFF3, KIRREL2, PRC1, ZNF517, ABCA2, HECTD1, SCARF2, RADIL, ERCC5, CEP126, DNAAF3, SLAMF1, ACIN1, SLC15A5, GLIS3, CHMP6, THEM5, GCOM1, GC, BBS2, NIN, PHB2, NTNG2, NSD2, NUCB2, CLCN1, CAPN2, RRBP1, AKR1C4, NCAM1, AIF1L, TBC1D32, PLXND1, ABCA12, TAF1C, MYEF2, ZNF45, CATSPERH, CLASRP, ADGRG6, ZNF623, SPECC1L, HNRNPUL1, KANSL1, ABCC2, PCK2, MCPH1, PKN3, SLC18A3, ZNF607, TTN, METTL22, POLQ, SACK1G, LIN37, UGT8, GDPGP1, RNF40, CUBN, CIMAP2, NADSYN1, SLC23A1, MST1R, CCDC102A, RFX7, KIF15, C8orf74, ARMCX4, ZSCAN20, HUWE1, PSME2, RHOD, PTPA, TRMT5, OPTN, TBC1D17, CCN2, THUMPD1, PEDS1-UBE2V1, POLR2A, DCC, AVIL, UPK3B, AXL, GCN1, TCHH, PTPRH, PPFIA4, RPL7L1, CKAP2, PDE11A, UNC13C, UTP20, QPRT, TSGA10IP, PDLIM5, SPTBN2, ELAPOR1, TCF4, OR6C4, RGMA, BMP3, PPFIBP2, ATP2C2, FOXD2, POLDIP2, TMCO5A, ODF2, GCC2, CAP1, CSF1, OR14A16, WDSUB1, PRAP1, FARP1, LDLR, MFN1, PPEF2, MUC16, IL17RC, TCEA2, NWD1, FBN3, SFXN2, PRDM15, FHL3, FNIP1, CALCRL, MROH5, UBC, NAT10, PRKD2, CD27, MTMR7, ZBED11, TF, CRAT, FAM81A, MLLT6, GPR62, ASXL1, DDX60L, APOL2, SCN10A, GPR31, KLK5, DDC, HIVEP1, GSX2, PDCD1LG2, MGAM, OBSCN, TSLIG1, AHDC1, TLR5, FCER1G, TMPRSS11B, PCDHB6, CWC22, HIVEP3, CUX2, OR4C13, FREM2, TLE4, COQ4, WDR87, BCL2L2-PABPN1, XRCC1, DPEP2
Column: 12864_2015_1481_MOESM2_ESM.txt--GeneSymbol

Genes (57): SRD5A2, EXOC6B, KMT2B, CNTNAP4, SRRM3, MAL2, NUDT18, SLC37A4, COL26A1, NPRL3, SBK3, ZNF852, AOAH, CEP290, MPV17, SMAD5, VPS11, PCDHB9, PROSER3, MAPK8IP2, MB, SERPINB3, SRSF8, CD207, RIBC2, DCP1A, PNLIPRP2, SLC38A3, C17orf100, MYL7, VTN, NCAM1, PLEKHA2, CREB3L1, SYNM, GRIA3, LIMD1, ATG9B, RECQL4, TEX13A, SLC46A1, B3GNT6, SCAMP1, MMP28, POLDIP2, PPARG, PRKDC, ZNF417, ALDH3B1, PIK3R6, PRKAG3, SON, EI24, SARM1, ZNF274, P3H3, PLCD3
Column: 12864_2015_1481_MOESM3_ESM.txt--GeneSymbol

Paper: PMC4416239
